Gene lists read by software from the paper's tables and supplementary files (Rummagene). Names were converted to human gene symbols, whatever the organism studied; row order is not kept.

Genes (7): SIRT6 OCLN SMAD2 IL6 TLR4 TJP1 GAPDH
Column: mmc1.docx-0-Gene

Paper: PMC11725159
